Source: Rummagene, which extracts columns of genes from supplementary tables. Genes are given as human symbols even where the study used another organism, and not in the table's order.

Genes (11): ACTB REV1 B2M RPS18 POLI REV3L POLK POLH PRIMPOL MAD2L2 AHSP
Column: 41388_2024_3192_MOESM1_ESM.pdf-2-Gene

Paper: PMC11700837
